Paper: PMC3566542
Gene lists read by software from the paper's tables and supplementary files (Rummagene). Names were converted to human gene symbols, whatever the organism studied; row order is not kept.

Column: mmc2.xls-Sheet1-Gene_Symbol
Genes (856): SH3D19 PREPL CMTM7 POGLUT1 TMA16 FAM78A CNDP2 ASPN GRK3 SDHAF2 CPE RPS6KA1 AGTRAP MOB3A LAMC1 NAP1L1 PDXK CSK CSF3R C1orf162 ITM2C FSTL1 ZNF420 LRP6 FUOM FN1 PNKD OAZ1 SPTLC2 DEDD GLT8D2 FZD1 PTHLH LAMB1 LHFPL6 AAAS CEMIP RASSF7 LTBP2 MET MEA1 MYD88 TAP1 PPFIBP1 CTNNAL1 DNAJC5 RRP15 NPL MAP3K20 FBXO32 SEMA5A CD47 NPRL3 PFKFB3 SORBS2 PRELP ARL6 MSRB3 DAGLB EDIL3 TPBG TEAD1 NECTIN3 ATXN3 ADAP1 RPL35A PTPRK ADCK1 FBXO7 COTL1 FAS TCEA3 SLC1A1 SLC38A7 TRIM59 FAM120AOS RPL37 PDGFRA ATP6AP1 FYCO1 TRIM2 CCT4 ADAMTS3 HTATIP2 MXRA5 RAB28 UGDH EFCAB7 SCARB1 TPM1 PRKG1 ARHGAP30 TJP1 SPATA18 ZZEF1 ZNF606 PIK3R5 AEBP2 F2RL1 RGS1 PCDH7 FERMT3 PARP4 RBFOX2 SLIT2 RPN2 LARS1 RRM2B TPR IFT74 RBL2 CREG1 RPS6 CRISPLD1 SLC61A1 FMNL2 PTPN13 SULT1A1 PLSCR4 ALDOA ARRB2 CAMLG WDR1 WWC2 NIPAL3 PCGF5 CD300A CAV2 IL10RB SQSTM1 MICAL2 EMP2 RPL5 AMOTL1 HCK NAGPA NUP35 DHRS9 CHFR NHS LNX1 SSPN COPZ1 F11R GGA2 RAPH1 RFC1 ITPR3 HMOX1 NUDCD1 SORBS1 TAPBP NAA15 RPL22 STK38L SELENOK OSER1 CD4 MGAT1 GAS7 WDR35 ARF1 PPP1R15A LBH UPF2 TMEM14A ARHGAP42 MTCH1 ETAA1 DBT NFIL3 ZNF415 SLC12A2 JAG1 GOPC CFHR2 DROSHA JADE1 CRIM1 GULP1 RER1 PRKAA1 FZD7 SYNM WDR45B PLPP5 MXD1 ANK3 TTC27 KBTBD6 PLD3 MYO7A ARMC5 VCL HNRNPU SERTAD4 MED13 AMMECR1 RSPO3 GAP43 TIGD7 PTGER3 SYNJ2 RGN AHCTF1 SURF4 GALNT1 FZD6 GGA1 CLPB LIFR ARHGEF12 SEMA4A VPS33B FYN COMMD9 SLC31A1 CSPG4 SMAD4 ATG7 HSPA12A GNPDA1 FURIN ECM2 MPP1 SLC8B1 ATP6V0A1 TMEM47 MAP7D3 SVIL PPP4R2 AOC3 SHC4 RECK EVC RXYLT1 IGFBP7 AP1B1 MOSMO RPGRIP1L NCKAP1L RIC8B ST7L ABHD12 ST14 LEP SLCO2B1 SRSF11 LRIG1 ATP6V1F MTX3 LMO7 AP2A2 SYNC BCL7B MYO1G FCGRT KIRREL1 KCNT2 PNN PCDHGA4 CAPG PTK2 IFT81 LARP6 SPARC TMEM263 SNX1 MAN2B1 OAS3 SLC43A2 PDGFD IFT80 CD80 SGPL1 NUMA1 RGS19 SEC24A TMEM150A CDKL1 JPT1 CXCL3 YAP1 ENPP1 DNAJC10 ECH1 MBP HAMP TWIST1 GLIPR2 TJP2 ADPGK DCAF10 TSPAN2 NCSTN AP2S1 LZTFL1 EIF5A2 GORASP2 HAUS6 SIGLEC7 TBC1D2 STK10 RBMS3 ZNF655 PDCD4 HOXA3 TRADD HPCAL1 DCUN1D4 ROCK2 MEGF6 ADAT3 PSME3IP1 LMTK1 ITGBL1 GLMP TNRC6C SMURF1 GATA6 LIMCH1 TANGO2 SNX7 THSD4 RGS5 ZNF550 DBNL TACC2 PTPRB SREBF1 TCFL5 NOL4L POGLUT3 TATDN2 CIBAR1 PURA AKT3 PREB GET4 TCF4 PMEPA1 NPR2 SEL1L NREP SAP30BP NINJ1 TRAM2 GK3 PEPD EFS TBC1D20 SNX11 UST LRRC17 FST DEDD2 STX4 CILK1 STS SUGCT ERGIC3 FAM8A1 BIN1 NR3C1 ELF4 SFRP4 FRY LPP STAT5B SKI TMEM200A SREK1IP1 ZNF207 HMCN1 VCAM1 GNB1 TFE3 LMNA ZNF721 NCF4 LGALS9 TCF7L2 CIZ1 RAB4B DOCK4 TUBGCP2 ACSL5 ROBO1 ZBTB46 CFAP97 CYP27A1 GGT1 GPR161 GPAM BMAL2 TM4SF1 PGS1 COL21A1 FAP CD38 POGLUT2 PTGFR UCP2 DPT IDH2 KPNA5 SRSF8 PTPDC1 ANTXR1 CAMSAP2 BEND6 BICD1 OSBPL5 OAZ2 LUM MYO9B HAVCR2 PDCD2 POU2F2 GRK6 PTPN7 MYH10 LTB4R MCM5 GLA BIN2 NFXL1 HEATR3 CTHRC1 SFRP2 RRAS2 PPP1R12C WIPF1 ADA SGCB REXO2 HNRNPDL KIAA1217 STAT3 ZNF438 RIN1 TXNDC11 RAPGEF4 ZNF639 SPTBN1 PPBP RCN1 GOSR2 EVA1C SOBP CYRIA ELL3 KCNS3 ARID5A HECW2 WAC GPX1 ZNF710 IMPA2 PLS3 NEO1 PARVB ENDOD1 COMMD5 ST8SIA1 PRDM1 ARGLU1 GMIP TNFAIP6 CDH2 PCOLCE CORO1B NFATC2IP STON1 CXCR4 PCDH18 DLG1 HSD17B14 NT5E NEU1 EXT1 CLTA ESD SMC3 SLC44A1 SGIP1 GPATCH4 CAVIN1 SIGLEC9 ELF2 DORIP1 ARPC5L ACAA1 TRPC1 RAB23 HDAC3 NCKAP1 FERMT2 GLI3 XPOT OGG1 KCTD15 ELK3 SETBP1 GRN SLC7A2 AMOTL2 PTPRF BMP1 PAM ACVR1B TSPAN5 CNN3 SLC35A2 FNDC1 ITGB1 AOPEP GLUL RWDD4 VAMP3 C14orf132 DERL1 IL17RD CDC42SE1 DUS2 NOX4 SAMHD1 MCRS1 SSX2IP MAP9 HNRNPC PODXL MYO1B MAGIX NR2F2 NAP1L3 LAPTM4B MRAP2 DPP7 OSBPL6 MTMR14 KANK2 USP36 SLC7A8 NADK UQCRC2 MIB1 HFE TPD52 OPTN SIRT7 RNF135 TANC1 MOSPD3 TOMM40 LCP1 SULF1 HM13 ALDH3B1 TINF2 SENP6 RUNX1T1 CRACD ANO1 NHLH2 THBS2 LTBP1 MKNK1 DLG5 ARHGAP25 DLX1 AFAP1 TLE3 SCD5 MAP2K3 RAB11FIP2 LILRB3 NACC1 WAS S100A9 SUCLA2 FARSB FBN1 PRSS23 TESK1 GRB10 DDX50 FERRY3 FABP4 SLC37A3 DKK3 EPB41L1 MMP2 GPX8 EFHD2 MON1B TBC1D8 WNT5B FKBP15 SLC24A3 ATF6 MAP4K4 OLFML1 MCRIP2 KCNQ5 USP53 DZIP1 LAMTOR1 GRINA IRS1 AMMECR1L CSNK1G3 FES TET3 HDGFL3 SLC16A4 RHOQ SYNE3 CDC50B CTSA MRTFB CD40 ASAP2 ABHD3 GID4 ZNF365 USB1 PNKP HEPH TNS1 FGF1 FAT4 BAIAP2 MLX AVPI1 BGN GLIS2 FRMD6 CDC42EP3 MYLK SGCD HEG1 ARAF MS4A6E TENT5A HPS1 LAIR1 EML1 SKP2 RXRA UBAC1 DCAF8 AGPAT5 SCAMP2 ACOT13 PLEKHM1 PRRX1 COL1A2 ATP10A KLHL42 COL5A2 OXCT1 KLHL20 PTGES2 HELZ MLEC ETV1 UBE2I EXOG IFT122 NUCB1 FBXO3 SEC61A1 LPCAT1 FKBP7 COL12A1 ZNF410 FIBIN PM20D2 TOR2A AAMP ETNK1 KLF12 MGP LURAP1L VPS26C NDRG3 C1R FHIP2A LIMA1 DERL2 CD27 PDLIM3 NEXN SMIM29 ITGA10 ZEB1 PIH1D1 UBE2E2 CDK18 SLC25A39 MAP3K14 TIPRL ALKBH8 PITPNA PIBF1 CNOT8 RAB5C STXBP1 USP1 JOSD1 PPIC FGR OMD C2orf68 CRTAC1 RIN3 PSIP1 SULT1A2 RAB2A PRIMPOL NALCN F2R PARVG TPCN1 MAPK6 HNRNPA0 BICRAL POSTN NFYB PDCD6IP AHCY NTN4 OGN CLPTM1L PGPEP1 PCGF2 EHD3 AMDHD2 STK40 THY1 ABI2 SPOCK1 TBL2 FAM3C GAA AGPAT3 TSPYL4 IL10RA DAAM1 CAT PDE1A CEP126 IL6ST KIF3A CTSB CX3CR1 ERG GK TTC33 SNAI2 PLCG1 ZNRF1 QKI PI4KA ATXN7L1 ATL1 TSPAN13 GALE FAM114A1 ARHGAP5 ACADVL ARHGAP9 LRRC4C STEAP1 SRA1 RAB20 PTPA XG FMO2 PLA2R1 NUDT21 KLHL36 FPGS PTEN APBB2 HDAC4 BMPR1A ABHD16A RHOU CTDP1 ZNF532 CASK CTNND2 FOXC1 SCARB2 ATP6V0B ARHGDIB ZMYND15 NFIB CFL1 TASOR2 CNPY4 OTUD5 CHSY3 EMC10 COL13A1 HIPK2 PIK3R6 KLF9 HYCC1 PLTP LCP2 AKR1A1 BMPR2 ZNF286A CHMP2B PARD3 EXOC6B PTN ACSL1 IRF2BP2 EGFLAM RB1CC1 FCER1G ITGAV ADM SNED1 IDH1 HNRNPD SNX8 MTHFD1L PPP3CB ZFPM2 ABCC10 POLR3B MEIS2 CXCL2 EBF1 CLN8 TARBP2 ARHGEF10 RGS16 ISLR SLC17A9 CDH11 MTARC2 CDK16 TRIAP1 ST6GALNAC4 AEBP1 MACF1 RHBDD2 SPAG16 ATP6V1E1 GUCY1A1

Column: mmc1.docx-0-Gene_Symbol; mmc1.docx-1-Gene
Genes (7): PPIA GAPDH TUBB KAT7 TBP GUSB SDHA

Column: mmc1.docx-2-Gene_Symbol
Genes (12): LEP OGN PPIA SDHA RGS5 FABP4 PDGFD SFRP2 ECM2 ASPN PPBP CD38

Column: mmc1.docx-4-Gene_Symbol
Genes (15): LEP TRADD ACSL1 RXRA SORBS1 GK ACAA1 PRKAA1 FABP4 STAT3 AKT3 IRS1 PLTP CYP27A1 ACSL5
